Paper: PMC12660214
Source: Rummagene, which extracts columns of genes from supplementary tables. Genes are given as human symbols even where the study used another organism, and not in the table's order.

Column: fpain-06-1573501.nxml-Table_2-Atf3-Binding_Sites
Genes (17): ADAM11 CACNA1G CALCA CALM1 CAMK2D CFTR FGF12 GRIA4 GRIN1 HCN4 KCNA5 KCNF1 KCNN2 P2RX3 PHOX2B PLN SCN3B

Column: Supplementaryfile1.xlsx-Genes_Human_with_ATF3-binding-ATF3_CBCTGACGTCANCS
Genes (225): ABCE1 ABHD16A ABLIM2 ABR ADAM11 ADAP1 ADARB2 ADCY8 ADRA1B AGPAT4 AHI1 AKAP3 ANAPC10 AREG ARID4B ASB17 ATF3 ATG5 ATP6V0C ATXN2L BABAM2 BARHL1 BCL6 BNIP3L BRAF CACNA1G CAMK2N2 CBX8 CCIN CCN4 CCNA2 CCND1 CCNI CD2AP CD37 CDC42 CDKN1A CDX4 CFL2 CHGB CHPF CLCN5 CLDN6 CLSTN3 CNN3 CREB5 CREM CRH CYLD CYSTM1 DAAM1 DAAM2 DCTN1 DDX51 DES DHX36 DMP1 DNAI1 DNAJB5 DNAJC1 DOK1 DUSP1 DUSP10 DUSP3 EEF2 EHD1 EIF1 ELOVL5 EPHA2 FAM174A FAM219A FAM78A FAXC FBXW11 FLRT3 FOSB FOXD3 FOXRED1 GARIN1B GDNF GEM GGPS1 GLYR1 GNL1 GPM6B GPR162 GPR3 GPR42 GSE1 HAS1 HERC1 HHIP HID1 HOXC10 HS3ST2 HS6ST2 HSD11B1 HSP90AB1 ICA1 IGF1 IKBKB IL11 IL21R ILRUN ING4 INSM1 IRF2BPL IRX4 IRX6 ISL1 JUN JUND KCNN2 KLF13 KLF9 KMT2E LDHA LGR5 LMO3 LMO4 MAFF MAP1B MAP1LC3A MAP3K13 MAPRE1 MBNL1 MBNL2 MCAM MITF MYL6 NCDN NDEL1 NDST4 NFATC1 NOL4 NPPC NR2E1 NSD3 NUP214 OLFML2A OLIG2 OSR1 PAFAH1B1 PAK3 PAK6 PBXIP1 PDP1 PER1 PFAS PHACTR3 PHOX2B PITPNA PITPNC1 PKP4 PLCD3 PLEKHA1 PNMA3 PNMA6A PNRC1 PPARGC1A PPFIBP1 PPM1A PPP1R15A PPP2R2A PPP2R5B PRR3 PTPRU RAB25 RAI1 RBKS RCE1 RFX1 RING1 RNF166 RNF44 RPL4 RPRD1A RPS29 RUNDC3A RUSC1 SCG2 SCN3B SLC18A2 SLC44A4 SLN SORT1 SPEG SPI1 SRPRA SST STARD13 STRIP1 SULT4A1 SUV39H2 TBC1D32 THOC1 TJP1 TMEM147 TMEM270 TNFRSF12A TNFRSF19 TNFRSF21 TOP1 TP53TG5 TRAF4 TRIB1 TRIM39 TRIM8 TSPAN7 UBE2B UBE2H UBQLN3 UCN VIP WFDC3 WNT4 YME1L1 YWHAZ ZDHHC8 ZFAND5 ZFP36L1 ZNF184 ZNF367 ZNF593 ZSWIM8

Column: Supplementaryfile1.xlsx-Genes_Human_with_ATF3-binding-ATF3_TGACGTCA
Genes (232): ABCE1 ABHD16A ADAP1 ADCY8 ADNP2 AFF4 AHI1 AKIRIN1 ALS2 ANAPC10 AREG ARIH1 ARL4D ASPHD1 ATG5 ATL2 ATP6V0C AVPI1 BABAM2 BNIP3L BRAF C11orf87 C1orf35 CAMK2D CBX8 CCDC148 CCN4 CCNA2 CD2AP CDS1 CDX4 CENPE CHGB CHMP1B CHPF CLDN6 CLDN7 CLSTN3 CMSS1 CREM CRH CTC1 CXCL16 CYLD CYSTM1 DAAM2 DCTN1 DDX19A DDX28 DDX51 DEPDC4 DHX36 DIO2 DNAJC27 DNTTIP1 DUS2 DUSP1 EEF2 ELL2 ELOVL5 EPB41 EPHA2 FAM131A FAM174A FGF6 FLT1 FOXD3 G3BP2 GEM GLI1 GLOD4 GNB4 GNL1 GPBP1 GPM6B GPR3 GTF3C1 H4C5 HAS1 HDX HS3ST2 HS3ST3A1 HSP90AB1 ID1 IFT20 IKBKB ING4 INTS7 IRF2BPL IRX4 IRX6 JUND KCNA5 KCNF1 KCTD8 KICS2 KYAT1 LDHA LGR5 LMCD1 LTBP1 MAF MAFF MAOA MAP1LC3A MAP3K13 MAPK10 MBNL2 MCAM MITF MLF2 MMGT1 MRGPRF MRM3 MRRF MYL6 NCALD NDUFA10 NDUFB2 NEUROD6 NF1 NOC4L NOL4 NR2E1 NR4A2 NUBPL NUP214 NUP42 NUP98 OGDH OSBPL9 OSR1 PACRGL PAFAH1B1 PARD6A PCSK1 PDLIM3 PDP1 PEG3 PER1 PFAS PHACTR3 PITX2 PKP4 PLCD3 PNMA3 PNMA6A PNRC1 PPARGC1A PPM1A PPP1R15A PPP2R2A PRR3 PTPRU RAB25 RAD51C RAI1 RBKS RBM18 RBP5 RCAN1 RCE1 RELB RIPOR1 RNF44 RNF7 RPL41 RPRD1A RPS29 RUNDC3A RUSC1 SCAMP5 SCG2 SDHB SEMA4C SENP2 SGIP1 SIK1 SLC18A2 SLC25A25 SLC38A1 SNAP25 SPAG9 SPATA7 SRRM4 SST ST13 STAT3 SULT4A1 SUV39H2 SYNGR3 TAOK2 TBC1D32 TEX14 TGIF2 TH THADA THOC1 TIPRL TMEM147 TMEM39A TMEM59L TNFAIP1 TP53INP2 TRAF4 TRAP1 TSC22D2 TSPAN7 UBE2H UCN UMPS USP48 VGF VPS37B WFDC3 WNT10A XPNPEP3 YTHDC2 YWHAZ ZBTB11 ZBTB37 ZC3H10 ZFAND2B ZFYVE27 ZIM2 ZMYM2 ZMYND15 ZNF184 ZNF335 ZNF367 ZNF576 ZNF593

Column: Supplementaryfile1.xlsx-Genes_Human_with_ATF3-binding-ATF3_TGAYRTCA
Genes (543): ABCE1 ABHD16A ABI3BP ABLIM2 ABR ACAP3 ACSBG2 ACTL7A ACTL9 ACTR1B ADAM11 ADAP1 ADARB2 ADCY8 ADGRG4 ADNP2 ADRA1B AFF4 AGO2 AHI1 AJUBA AKAP12 AKAP3 AKIRIN1 ALLC ALS2 ANAPC10 ANGPTL2 ANKS1A AP2A2 AREG ARHGAP30 ARIH1 ARL4D ASB17 ASPHD1 ATG5 ATL2 ATP5F1D ATP6AP1 ATP6V0C AVPI1 BABAM2 BARHL1 BNIP3L BRAF BSCL2 BSDC1 BSND C11orf87 C18orf54 C1orf116 C1orf35 C22orf31 C5orf46 CA12 CACNA1G CALCA CALM1 CAMK2D CAPZA3 CARTPT CBFA2T2 CBX8 CCDC148 CCDC54 CCDC86 CCIN CCL4 CCN4 CCNA2 CD2AP CD74 CDC42EP4 CDK13 CDR2L CDS1 CDX4 CELF3 CELSR3 CENPE CFL2 CFTR CH25H CHD4 CHGB CHMP1B CHPF CIMAP1C CLCN4 CLCN5 CLDN6 CLDN7 CLSTN3 CMSS1 CNN1 CNN3 COL6A3 CPNE1 CREBZF CREM CRH CRLS1 CRX CS CSPP1 CTC1 CTNND1 CUZD1 CXCL16 CYLC2 CYLD CYP11A1 CYSTM1 DAAM1 DAAM2 DAPK3 DCDC1 DCTN1 DDX17 DDX19A DDX28 DDX51 DENND2B DEPDC4 DES DHX36 DIO2 DLGAP4 DMP1 DNAI1 DNAI3 DNAJB4 DNAJC1 DNAJC13 DNAJC14 DNAJC27 DNAJC5B DNTTIP1 DOK1 DTD2 DUS2 DUSP1 DUSP10 DUSP3 EEF2 EFS EGFR EHD1 ELL2 ELOVL5 EPB41 EPHA2 ERCC6L2 ESM1 ESS2 EYA1 F2RL2 FAIM2 FAM131A FAM170A FAM174A FAM186B FAM219A FAM53C FAM81B FAXC FBXO34 FBXW11 FEZF2 FFAR3 FGF12 FGF23 FGF6 FIGN FLRT3 FLT1 FOS FOXD3 FSCB G3BP2 GAB2 GABARAPL1 GALNT15 GAPDHS GARIN1B GBP5 GEM GLI1 GLOD4 GLT6D1 GLTP GNB4 GNG3 GNL1 GPBP1 GPM6B GPR162 GPR22 GPR3 GPR42 GPRASP2 GRIA4 GRIN1 GRK2 GTF2F1 GTF3C1 H4C5 HAND1 HAPLN1 HAS1 HAUS2 HBS1L HCN4 HDX HIPK1 HMGB4 HOOK1 HOXC4 HS3ST2 HS3ST3A1 HSD11B1 HSP90AB1 ID1 IFT20 IFT43 IGF1 IGF2R IKBKB IL13 IL21R IL22 IL9 ING4 INTS7 IQCF1 IQGAP3 IRF2BPL IRS4 IRX4 IRX6 ITK ITM2B ITPRIP IZUMO1 JUN JUND KBTBD12 KCNA5 KCNF1 KCNK1 KCNK18 KCNK7 KCNN2 KCTD8 KICS2 KLF9 KYAT1 LDHA LEMD1 LGR5 LIN54 LMCD1 LMO3 LOXL3 LRRC57 LRRN4CL LTAP1 LTBP1 MAF MAFF MAG MAML3 MANEAL MAOA MAP1B MAP1LC3A MAP3K13 MAP9 MAPK10 MARCHF10 MBNL2 MCAM MEX3D MICALL1 MID1 MITF MKNK2 MLF2 MMGT1 MMP12 MOB4 MRGPRF MRM3 MRRF MTSS1 MXD1 MXRA8 MYL6 MYO7A MYOCD MYOZ2 MYT1 NCALD NCDN NCK2 NDST4 NDUFA10 NDUFB2 NEBL NEUROD6 NF1 NFATC1 NOC4L NOL4 NOVA2 NPPC NR2E1 NR4A2 NT5C1B NTS NUBPL NUP214 NUP42 NUP98 OGDH OLFM1 OLIG2 ORAI1 OSBPL9 OSR1 P2RX3 PACRGL PAFAH1B1 PAK1 PAK6 PARD6A PBXIP1 PCSK1 PCSK2 PDGFA PDLIM3 PDP1 PEG3 PER1 PFAS PHACTR3 PHOX2B PICALM PITPNC1 PITX2 PKP4 PLCD3 PLCZ1 PLEKHA1 PLN PNMA3 PNMA6A PNRC1 POGK POLR2A PPARGC1A PPFIBP1 PPM1A PPP1R15A PPP2CA PPP2R2A PPP2R5B PPP2R5C PRICKLE2 PRR3 PRSS12 PRSS27 PRX PSMD3 PTH PTHLH PTPRC PTPRU QPCT QSOX1 RAB11B RAB1A RAB25 RAB30 RAD23A RAD51C RAI1 RARB RBKS RBM18 RBM3 RBP5 RCAN1 RCAN2 RCE1 RELA RELB RHOJ RIPOR1 RND2 RNF11 RNF14 RNF148 RNF38 RNF44 RNF7 RPL41 RPRD1A RPS29 RRAD RUNDC3A RUNX1 RUSC1 SBF1 SCAMP5 SCG2 SCHIP1 SCN3B SCP2D1 SCRT2 SDHB SELE SEMA4C SENP2 SEPTIN4 SESN3 SGIP1 SGK2 SH3BGR SIK1 SIPA1L2 SLC18A2 SLC25A25 SLC35G3 SLC38A1 SLC38A6 SLC3A2 SLC44A5 SLK SLN SNAP25 SNCAIP SNX16 SPACA7 SPAG6 SPAG9 SPATA2L SPATA46 SPATA7 SPDYE1 SPEG SPI1 SPMIP6 SPOCK2 SPRR1A SPRY1 SRRM4 SST ST13 STAG2 STARD13 STAT3 STMN4 STX5 SULT2B1 SULT4A1 SUV39H2 SYNGR1 SYNGR3 TACC2 TAF11 TAGLN TAOK2 TBC1D32 TBL1X TENT4B TES TEX14 TFDP2 TGIF2 TGIF2LX TGIF2LY TGM1 TH THADA THOC1 TIPRL TJP1 TLX3 TMEM147 TMEM39A TMEM59L TMEM62 TNFAIP1 TNFRSF19 TNFRSF21 TP53INP2 TP53TG5 TPM3 TPPP2 TRAF4 TRAP1 TSC22D1 TSC22D2 TSPAN7 TSPYL4 TTLL10 UBAP1 UBE2H UBL4B UBQLN1 UBQLN3 UCN UMPS USP48 VGF VPS37B VRK3 WBP1L WFDC3 WNT10A XPNPEP3 YTHDC2 YWHAZ ZBTB11 ZBTB18 ZBTB37 ZBTB4 ZC3H10 ZDHHC19 ZFAND2B ZFP36L1 ZFYVE27 ZIM2 ZKSCAN5 ZMYM2 ZMYND15 ZNF184 ZNF335 ZNF367 ZNF576 ZNF593

Column: Supplementaryfile1.xlsx-Genes_Human_with_ATF3-binding-Genes_with_ATF3_combined
Genes (604): ABCE1 ABHD16A ABI3BP ABLIM2 ABR ACAP3 ACSBG2 ACTL7A ACTL9 ACTR1B ADAM11 ADAP1 ADARB2 ADCY8 ADGRG4 ADNP2 ADRA1B AFF4 AGO2 AGPAT4 AHI1 AJUBA AKAP12 AKAP3 AKIRIN1 ALLC ALS2 ANAPC10 ANGPTL2 ANKS1A AP2A2 AREG ARHGAP30 ARID4B ARIH1 ARL4D ASB17 ASPHD1 ATF3 ATG5 ATL2 ATP5F1D ATP6AP1 ATP6V0C ATXN2L AVPI1 BABAM2 BARHL1 BCL6 BNIP3L BRAF BSCL2 BSDC1 BSND C11orf87 C18orf54 C1orf116 C1orf35 C22orf31 C5orf46 CA12 CACNA1G CALCA CALM1 CAMK2D CAMK2N2 CAPZA3 CARTPT CBFA2T2 CBX8 CCDC148 CCDC54 CCDC86 CCIN CCL4 CCN4 CCNA2 CCND1 CCNI CD2AP CD37 CD74 CDC42 CDC42EP4 CDK13 CDKN1A CDR2L CDS1 CDX4 CELF3 CELSR3 CENPE CFL2 CFTR CH25H CHD4 CHGB CHMP1B CHPF CIMAP1C CLCN4 CLCN5 CLDN6 CLDN7 CLSTN3 CMSS1 CNN1 CNN3 COL6A3 CPNE1 CREB5 CREBZF CREM CRH CRLS1 CRX CS CSPP1 CTC1 CTNND1 CUZD1 CXCL16 CYLC2 CYLD CYP11A1 CYSTM1 DAAM1 DAAM2 DAPK3 DCDC1 DCTN1 DDX17 DDX19A DDX28 DDX51 DENND2B DEPDC4 DES DHX36 DIO2 DLGAP4 DMP1 DNAI1 DNAI3 DNAJB4 DNAJB5 DNAJC1 DNAJC13 DNAJC14 DNAJC27 DNAJC5B DNTTIP1 DOK1 DTD2 DUS2 DUSP1 DUSP10 DUSP3 EEF2 EFS EGFR EHD1 EIF1 ELL2 ELOVL5 EPB41 EPHA2 ERCC6L2 ESM1 ESS2 EYA1 F2RL2 FAIM2 FAM131A FAM170A FAM174A FAM186B FAM219A FAM53C FAM78A FAM81B FAXC FBXO34 FBXW11 FEZF2 FFAR3 FGF12 FGF23 FGF6 FIGN FLRT3 FLT1 FOS FOSB FOXD3 FOXRED1 FSCB G3BP2 GAB2 GABARAPL1 GALNT15 GAPDHS GARIN1B GBP5 GDNF GEM GGPS1 GLI1 GLOD4 GLT6D1 GLTP GLYR1 GNB4 GNG3 GNL1 GPBP1 GPM6B GPR162 GPR22 GPR3 GPR42 GPRASP2 GRIA4 GRIN1 GRK2 GSE1 GTF2F1 GTF3C1 H4C5 HAND1 HAPLN1 HAS1 HAUS2 HBS1L HCN4 HDX HERC1 HHIP HID1 HIPK1 HMGB4 HOOK1 HOXC10 HOXC4 HS3ST2 HS3ST3A1 HS6ST2 HSD11B1 HSP90AB1 ICA1 ID1 IFT20 IFT43 IGF1 IGF2R IKBKB IL11 IL13 IL21R IL22 IL9 ILRUN ING4 INSM1 INTS7 IQCF1 IQGAP3 IRF2BPL IRS4 IRX4 IRX6 ISL1 ITK ITM2B ITPRIP IZUMO1 JUN JUND KBTBD12 KCNA5 KCNF1 KCNK18 KCNK7 KCNN2 KCTD8 KICS2 KLF13 KLF9 KMT2E KYAT1 LDHA LEMD1 LGR5 LIN54 LMCD1 LMO3 LMO4 LOXL3 LRRC57 LRRN4CL LTAP1 LTBP1 MAF MAFF MAG MAML3 MANEAL MAOA MAP1B MAP1LC3A MAP3K13 MAP9 MAPK10 MAPRE1 MARCHF10 MBNL1 MBNL2 MCAM MEX3D MICALL1 MID1 MITF MKNK2 MLF2 MMGT1 MMP12 MOB4 MRGPRF MRM3 MRRF MTSS1 MXD1 MXRA8 MYL6 MYO7A MYOCD MYOZ2 MYT1 NCALD NCDN NCK2 NDEL1 NDST4 NDUFA10 NDUFB2 NEBL NEUROD6 NF1 NFATC1 NOC4L NOL4 NOVA2 NPPC NR2E1 NR4A2 NSD3 NT5C1B NTS NUBPL NUP214 NUP42 NUP98 OGDH OLFM1 OLFML2A OLIG2 ORAI1 OSBPL9 OSR1 P2RX3 PACRGL PAFAH1B1 PAK1 PAK3 PAK6 PARD6A PBXIP1 PCSK1 PCSK2 PDGFA PDLIM3 PDP1 PEG3 PER1 PFAS PHACTR3 PHOX2B PICALM PITPNA PITPNC1 PITX2 PKP4 PLCD3 PLCZ1 PLEKHA1 PLN PNMA3 PNMA6A PNRC1 POGK POLR2A PPARGC1A PPFIBP1 PPM1A PPP1R15A PPP2CA PPP2R2A PPP2R5B PPP2R5C PRICKLE2 PRR3 PRSS12 PRSS27 PRX PSMD3 PTH PTHLH PTPRC PTPRU QPCT QSOX1 RAB11B RAB1A RAB25 RAB30 RAD23A RAD51C RAI1 RARB RBKS RBM18 RBM3 RBP5 RCAN1 RCAN2 RCE1 RELA RELB RFX1 RHOJ RING1 RIPOR1 RND2 RNF11 RNF14 RNF148 RNF166 RNF38 RNF44 RNF7 RPL4 RPL41 RPRD1A RPS29 RRAD RUNDC3A RUNX1 RUSC1 SBF1 SCAMP5 SCG2 SCHIP1 SCN3B SCP2D1 SCRT2 SDHB SELE SEMA4C SENP2 SEPTIN4 SESN3 SGIP1 SGK2 SH3BGR SIK1 SIPA1L2 SLC18A2 SLC25A25 SLC35G3 SLC38A1 SLC38A6 SLC3A2 SLC44A4 SLC44A5 SLK SLN SNAP25 SNCAIP SNX16 SORT1 SPACA7 SPAG6 SPAG9 SPATA2L SPATA46 SPATA7 SPDYE1 SPEG SPI1 SPMIP6 SPOCK2 SPRR1A SPRY1 SRPRA SRRM4 SST ST13 STAG2 STARD13 STAT3 STMN4 STRIP1 STX5 SULT2B1 SULT4A1 SUV39H2 SYNGR1 SYNGR3 TACC2 TAF11 TAGLN TAOK2 TBC1D32 TBL1X TENT4B TES TEX14 TFDP2 TGIF2 TGIF2LX TGIF2LY TGM1 TH THADA THOC1 TIPRL TJP1 TLX3 TMEM147 TMEM270 TMEM39A TMEM59L TMEM62 TNFAIP1 TNFRSF12A TNFRSF19 TNFRSF21 TOP1 TP53INP2 TP53TG5 TPM3 TPPP2 TRAF4 TRAP1 TRIB1 TRIM39 TRIM8 TSC22D1 TSC22D2 TSPAN7 TSPYL4 TTLL10 UBAP1 UBE2B UBE2H UBL4B UBQLN1 UBQLN3 UCN UMPS USP48 VGF VIP VPS37B VRK3 WBP1L WFDC3 WNT10A WNT4 XPNPEP3 YME1L1 YTHDC2 YWHAZ ZBTB11 ZBTB18 ZBTB37 ZBTB4 ZC3H10 ZDHHC19 ZDHHC8 ZFAND2B ZFAND5 ZFP36L1 ZFYVE27 ZIM2 ZKSCAN5 ZMYM2 ZMYND15 ZNF184 ZNF335 ZNF367 ZNF576 ZNF593 ZSWIM8

Column: Supplementaryfile1.xlsx-Genes_Human_with_ATF3-binding-sensory_perception_of_pain; Supplementaryfile1.xlsx-GO_geneLists-sensory_perception_of_pain
Genes (66): ADORA1 ALOXE3 ANO1 AQP1 ASIC3 BACE1 CALCA CCL2 CCR2 CDK5 CHRNA4 CHRNB2 COMT CXCL12 CXCR4 DISC1 EPHB1 FYN GIP GRIN2A GRM1 HOXB8 HOXD1 HTR2A IAPP ITGA2 KCNA1 KCNA2 KCND2 KCNK4 LXN MAPK3 MC1R MECP2 MME MMP24 MRGPRX2 NDN NIPSNAP1 NLGN2 NPY1R NR2F6 NTRK1 NTSR1 OPRK1 OPRL1 OPRM1 P2RX4 P2RX7 PENK PHF24 PNOC POMK PRDM12 PROK2 PTGES RETREG1 SCN11A SCN1A SCN9A TAC1 TAC4 TMEM120A TNF TRPA1 TRPV1

Column: Supplementaryfile1.xlsx-Genes_Human_with_ATF3-binding-pain_combined
Genes (71): ADORA1 ALOXE3 ANO1 AQP1 ASIC3 BACE1 CALCA CCL2 CCR2 CDK5 CHRNA4 CHRNB2 COMT CRH CXCL12 CXCR4 DISC1 EDNRB EPHB1 FYN GIP GRIN2A GRM1 HOXB8 HOXD1 HTR2A IAPP ITGA2 KCNA1 KCNA2 KCND2 KCNK4 LPAR5 LXN MAPK3 MC1R MECP2 MME MMP24 MRGPRX2 NDN NIPSNAP1 NLGN2 NPY1R NR2F6 NTRK1 NTSR1 OPRK1 OPRL1 OPRM1 P2RX4 P2RX7 PENK PHF24 PNOC POMK PRDM12 PRKCG PROK2 PTGES RET RETREG1 SCN11A SCN1A SCN9A TAC1 TAC4 TMEM120A TNF TRPA1 TRPV1

Column: Supplementaryfile1.xlsx-Genes_Human_with_ATF3-binding-regulation_of_membrane_potential; Supplementaryfile1.xlsx-GO_geneLists-regulation_of_membrane_potential
Genes (458): ABAT ABCB5 ABCC8 ABCC9 ABCD1 ABL1 ACTN2 ADCY10 ADORA1 ADORA2A ADRA1A ADRB1 ADRB2 AGT AKAP6 AKAP7 AKAP9 AKT1 ALB ANK2 ANK3 APP ARL6IP5 ARRB2 ASIC1 ASIC2 ATP1A1 ATP1A2 ATP1A3 ATP1A4 ATP1B1 ATP1B2 ATP1B3 ATP2A2 ATP5IF1 B2M BAD BAIAP2 BAK1 BAX BBS10 BCL2 BCL2L1 BCO2 BEGAIN BEST2 BID BIN1 BNIP3 BNIP3L BOK CACNA1C CACNA1D CACNA1G CACNA1H CACNA1I CACNA2D1 CACNB2 CACNB3 CACNB4 CACNG2 CALM1 CALM3 CAMK2D CASQ2 CASR CAV1 CAV3 CBLN1 CCN6 CD36 CDK5 CDKN2A CELF4 CFTR CHCHD10 CHRFAM7A CHRM1 CHRNA1 CHRNA10 CHRNA2 CHRNA3 CHRNA4 CHRNA5 CHRNA6 CHRNA7 CHRNA9 CHRNB1 CHRNB2 CHRNB3 CHRNB4 CHRND CHRNE CHRNG CLCN1 CLCN2 CLDN19 CLIC1 CLN3 CNGB1 CNR1 CNR2 CNTNAP1 COL6A1 CRTC1 CTNNA3 CTNS CUX2 CXADR DCN DLD DLG1 DLG4 DMD DMPK DRD1 DRD2 DRD4 DSC2 DSG2 DSP DVL1 EDN1 EHD3 EIF4A3 FGF12 FGF13 FHL1 FKBP1B FLNA FMR1 FXYD1 FZD9 GABBR1 GABRA1 GABRA2 GABRA3 GABRA4 GABRA5 GABRA6 GABRB1 GABRB2 GABRB3 GABRD GABRE GABRG1 GABRG2 GABRG3 GABRP GABRQ GABRR1 GABRR2 GABRR3 GBA1 GCLC GCLM GHRL GJA1 GJA5 GJC1 GJD2 GLRA1 GLRA2 GLRA3 GLRB GLRX GNA11 GNA14 GNA15 GNAQ GPD1L GPER1 GPR35 GPR88 GRIA1 GRIA2 GRIA3 GRIA4 GRID1 GRID2 GRIK1 GRIK2 GRIK3 GRIK4 GRIK5 GRIN1 GRIN2A GRIN2B GRIN2C GRIN2D GRIN3A GRIN3B GRM1 GRM5 GSK3A GSK3B HCN1 HCN2 HCN3 HCN4 HCRT HTR3A HTR3B HTR3C HTR3D HTR3E IFI6 IGSF11 INSYN1 INSYN2A INSYN2B JUP KCNA1 KCNA10 KCNA2 KCNA3 KCNA4 KCNA5 KCNA6 KCNA7 KCNAB2 KCNB1 KCNB2 KCNC1 KCNC2 KCNC3 KCNC4 KCND1 KCND2 KCND3 KCNE1 KCNE2 KCNE3 KCNE4 KCNE5 KCNF1 KCNG1 KCNG2 KCNG3 KCNG4 KCNH1 KCNH2 KCNH3 KCNH4 KCNH5 KCNH6 KCNH7 KCNH8 KCNIP1 KCNIP2 KCNJ10 KCNJ11 KCNJ2 KCNJ3 KCNJ5 KCNJ8 KCNJ9 KCNK1 KCNK2 KCNK3 KCNK4 KCNK5 KCNK6 KCNMA1 KCNMB2 KCNMB3 KCNMB4 KCNN2 KCNN4 KCNQ1 KCNQ2 KCNQ3 KCNS1 KCNS2 KCNS3 KCNV1 KCNV2 KCTD16 KCTD7 KDR KIF5B KMT2A LIPA LOC102723475 LRRK2 LTF MAPK8IP2 MAPT MECP2 MEF2C MET MFN1 MLLT11 MPP2 MTLN MTMR2 MTNR1B MTOR MUL1 MYH14 MYOC NALCN NDP NEDD4 NEDD4L NETO1 NLGN1 NLGN2 NLGN3 NLGN4X NNT NOS1 NOS1AP NPAS4 NPFF NPPA NPR2 NPS NRCAM NRXN1 NTRK2 NTSR1 NTSR2 NUP155 OPRD1 P2RX1 P2RX2 P2RX3 P2RX4 P2RX5 P2RX6 P2RX7 PANK2 PARK7 PARP1 PHOX2B PID1 PIEZO1 PIEZO2 PINK1 PIP5KL1 PKP2 PLN PMAIP1 POPDC1 POPDC2 POPDC3 PPA2 PPIF PPP2R3C PPP3CA PRDX3 PRELID1 PRKAR1B PRKCZ PRKN PSEN1 PTEN PTK2B PTPN3 PYCR1 RAB3GAP1 RACK1 RANGRF RELN RGS4 RGS7BP RIMS1 RIMS2 RIMS3 RIMS4 RNF122 RNF207 RTL10 RYR2 S1PR2 SCN10A SCN11A SCN1A SCN1B SCN2A SCN2B SCN3A SCN3B SCN4A SCN4B SCN5A SCN7A SCN8A SCN9A SEZ6 SHANK1 SHANK3 SLC1A6 SLC1A7 SLC24A4 SLC25A27 SLC25A33 SLC25A36 SLC26A3 SLC26A5 SLC29A1 SLC34A1 SLC39A8 SLC4A11 SLC4A3 SLC4A4 SLC4A8 SLC6A4 SLC8A1 SLC8A2 SLC8A3 SLC8B1 SLC9A1 SLMAP SMAD7 SNCA SNTA1 SOD1 SOD2 SPART SRC SRI SSH1 STOX1 STX1A STX1B SUMO1 SYNE1 TACR1 TAFA4 TBC1D24 TBX18 TBX5 TMEM108 TMEM161B TMEM25 TNF TRDN TREM2 TRPC5 TRPM4 TRPV1 TSPO TUSC2 UBB UCN3 UCP2 UNC13B USP53 VCP WDR1 WNT7A WWP2 YWHAE YWHAH ZMPSTE24 ZMYND8

Column: Supplementaryfile1.xlsx-Genes_Human_with_ATF3-binding-ATF3_combined_AND_membrane_potetntial
Genes (16): BNIP3L CACNA1G CALM1 CAMK2D CFTR FGF12 GRIA4 GRIN1 HCN4 KCNA5 KCNF1 KCNN2 P2RX3 PHOX2B PLN SCN3B

Column: Supplementaryfile1.xlsx-GO_geneLists-All_3_combined
Genes (496): ABAT ABCB5 ABCC8 ABCC9 ABCD1 ABL1 ACTN2 ADCY10 ADORA1 ADORA2A ADRA1A ADRB1 ADRB2 AGT AKAP6 AKAP7 AKAP9 ALB ALOXE3 ANK2 ANK3 ANO1 APP AQP1 ARL6IP5 ARRB2 ASIC1 ASIC2 ASIC3 ATP1A1 ATP1A2 ATP1A3 ATP1A4 ATP1B1 ATP1B2 ATP1B3 ATP2A2 ATP5IF1 B2M BACE1 BAD BAIAP2 BAK1 BAX BBS10 BCL2 BCL2L1 BCO2 BEGAIN BEST2 BID BIN1 BNIP3 BNIP3L BOK CACNA1C CACNA1D CACNA1G CACNA1H CACNA1I CACNA2D1 CACNB2 CACNB3 CACNB4 CACNG2 CALCA CALM1 CALM3 CAMK2D CASQ2 CASR CAV1 CAV3 CBLN1 CCL2 CCN6 CCR2 CD36 CDK5 CDKN2A CELF4 CFTR CHCHD10 CHRFAM7A CHRM1 CHRNA1 CHRNA10 CHRNA2 CHRNA3 CHRNA4 CHRNA5 CHRNA6 CHRNA7 CHRNA9 CHRNB1 CHRNB2 CHRNB3 CHRNB4 CHRND CHRNE CHRNG CLCN1 CLCN2 CLDN19 CLIC1 CLN3 CNGB1 CNR1 CNR2 CNTNAP1 COMT CRH CRTC1 CTNNA3 CTNS CUX2 CXADR CXCL12 CXCR4 DCN DISC1 DLD DLG1 DLG4 DMD DMPK DRD1 DRD2 DRD4 DSC2 DSG2 DSP DVL1 EDN1 EDNRB EHD3 EIF4A3 EPHB1 FGF12 FGF13 FHL1 FKBP1B FLNA FMR1 FXYD1 FYN FZD9 GABBR1 GABRA1 GABRA2 GABRA3 GABRA4 GABRA5 GABRA6 GABRB1 GABRB2 GABRB3 GABRD GABRE GABRG1 GABRG2 GABRG3 GABRP GABRQ GABRR1 GABRR2 GABRR3 GBA1 GCLC GCLM GHRL GIP GJA1 GJA5 GJC1 GJD2 GLRA1 GLRA2 GLRA3 GLRB GLRX GNA11 GNA14 GNA15 GNAQ GPD1L GPER1 GPR35 GPR88 GRIA2 GRIA3 GRIA4 GRID1 GRID2 GRIK2 GRIK3 GRIK4 GRIK5 GRIN1 GRIN2A GRIN2C GRIN2D GRIN3A GRIN3B GRM1 GRM5 GSK3A GSK3B HCN1 HCN2 HCN3 HCN4 HCRT HOXB8 HOXD1 HTR2A HTR3A HTR3B HTR3C HTR3D HTR3E IAPP IFI6 IGSF11 INSYN1 INSYN2A INSYN2B ITGA2 JUP KCNA1 KCNA10 KCNA2 KCNA3 KCNA4 KCNA5 KCNA6 KCNA7 KCNAB2 KCNB1 KCNB2 KCNC1 KCNC2 KCNC3 KCNC4 KCND1 KCND2 KCND3 KCNE1 KCNE2 KCNE3 KCNE4 KCNE5 KCNF1 KCNG1 KCNG2 KCNG3 KCNG4 KCNH1 KCNH2 KCNH3 KCNH4 KCNH5 KCNH6 KCNH7 KCNH8 KCNIP1 KCNIP2 KCNJ10 KCNJ11 KCNJ2 KCNJ3 KCNJ5 KCNJ8 KCNJ9 KCNK1 KCNK2 KCNK3 KCNK4 KCNK5 KCNK6 KCNMA1 KCNMB2 KCNMB3 KCNMB4 KCNN2 KCNN4 KCNQ1 KCNQ2 KCNQ3 KCNS1 KCNS2 KCNS3 KCNV1 KCNV2 KCTD16 KCTD7 KDR KIF5B KMT2A LIPA LOC102723475 LPAR5 LRRK2 LTF LXN MAPK3 MAPK8IP2 MAPT MC1R MECP2 MEF2C MET MFN1 MLLT11 MME MMP24 MPP2 MRGPRX2 MTLN MTMR2 MTNR1B MUL1 MYH14 MYOC NALCN NDN NDP NEDD4 NEDD4L NETO1 NIPSNAP1 NLGN1 NLGN2 NLGN3 NLGN4X NNT NOS1 NOS1AP NPAS4 NPFF NPPA NPR2 NPS NPY1R NR2F6 NRCAM NRXN1 NTRK1 NTRK2 NTSR1 NTSR2 NUP155 OPRD1 OPRK1 OPRL1 OPRM1 P2RX1 P2RX4 P2RX5 P2RX6 P2RX7 PANK2 PARK7 PARP1 PENK PHF24 PHOX2B PID1 PIEZO1 PIEZO2 PINK1 PIP5KL1 PKP2 PLN PMAIP1 PNOC POMK POPDC1 POPDC2 POPDC3 PPA2 PPIF PPP2R3C PPP3CA PRDM12 PRDX3 PRELID1 PRKAR1B PRKCG PRKCZ PRKN PROK2 PSEN1 PTEN PTGES PTK2B PTPN3 PYCR1 RAB3GAP1 RACK1 RANGRF RET RETREG1 RGS4 RGS7BP RIMS1 RIMS2 RIMS3 RIMS4 RNF122 RNF207 RTL10 RYR2 S1PR2 SCN11A SCN1A SCN1B SCN2A SCN2B SCN3B SCN4A SCN4B SCN5A SCN7A SCN8A SCN9A SEZ6 SHANK1 SHANK3 SLC1A6 SLC1A7 SLC24A4 SLC25A27 SLC25A33 SLC25A36 SLC26A3 SLC26A5 SLC29A1 SLC34A1 SLC39A8 SLC4A11 SLC4A3 SLC4A4 SLC4A8 SLC6A4 SLC8A1 SLC8A2 SLC8A3 SLC8B1 SLC9A1 SLMAP SMAD7 SNCA SNTA1 SOD1 SOD2 SPART SRC SRI SSH1 STOX1 STX1A STX1B SUMO1 SYNE1 TAC1 TAC4 TAFA4 TBC1D24 TBX18 TBX5 TMEM108 TMEM120A TMEM161B TMEM25 TNF TRDN TREM2 TRPA1 TRPC5 TRPM4 TRPV1 TUSC2 UBB UCN3 UCP2 UNC13B USP53 VCP WDR1 WNT7A WWP2 YWHAE YWHAH ZMPSTE24 ZMYND8
